Paper: PMC8523719
Source: Rummagene, which extracts columns of genes from supplementary tables. Genes are given as human symbols even where the study used another organism, and not in the table's order.

Column: 41419_2021_4228_MOESM1_ESM.docx-1-Protein_name
Caption: or clinical samples was performed using the TRIzol reagent (Invitrogen, USA) as previously described [**1**]  Supplementary Materials
Genes (52): PARP1, RPA2, TOP1, LIG3, NUP93, DDX1, PSMD2, COPG1, POLR2H, EP300, POLR2G, RFC4, PRKDC, KDM1A, RPA1, CHEK1, UBE2N, PARP2, MSH2, PCNA, DNM2, SLFN5, STT3B, SSBP1, FEN1, POLD3, DLG1, APEX1, VCP, MBD4, HMGB1, COPS6, XRCC1, RAD21, SMTN, MRE11, MTA1, SRRT, PML, RBM25, COPS3, SF3B2, EEF2, MCM6, GPS1, MATR3, CALD1, EZH2, RPS27L, RFC3, XAB2, COPS2
